Paper: PMC5360355
Source: Rummagene, which extracts columns of genes from supplementary tables. Genes are given as human symbols even where the study used another organism, and not in the table's order.

Column: pone.0174234.s002.docx-0-gene
Caption: allele frequency (MAF) in the GEM study participants, and genotyping platform are shown in **S1 Table**  The list of SNPs along with their chromosome locations, minor/major alleles in the population, gene names, minor allele frequency (MAF) in the GEM study participants, and genotyping platform.(DOCX)  Click here for additional data file
Genes (12): CCND3 CDKN1A CDKN1B CYP27A1 CYP27B1 CYP2R1 DHCR7 GC NADSYN1 RXRA TCEAL1 VDR
